Paper: PMC6168447
Gene lists read by software from the paper's tables and supplementary files (Rummagene). Names were converted to human gene symbols, whatever the organism studied; row order is not kept.

Column: 41398_2018_Article_252.nxml--Cluster_name
Caption: We identified 13 DMRs meeting our criteria: (1) FDR ≤ 0.05; (**2**)  Differentially methylated regions (DMRs) associated with childhood abuse exposureARL17AMAPTCLULRRK1PRDM16TCERG1LCFAP46MIR5093TAF1BDLL1SYCE1NDFUA10SDK1
Genes (11): CFAP46 MAPT TCERG1L TAF1B SYCE1 LRRK1 CLU DLL1 SDK1 PRDM16 ARL17A
